Gene lists read by software from the paper's tables and supplementary files (Rummagene). Names were converted to human gene symbols, whatever the organism studied; row order is not kept.

Genes (220): BCL11B, USP34, HPCAL4, TPM1, TAF11, PURA, METAP2, ZBTB5, PXDN, ROBO1, CPS1, AAR2, NCKAP5, WBP1L, GPR37, XKR6, NFAT5, DCAF12L1, PDGFC, HIF3A, IGF1, SH3GLB1, IFI30, HELZ, PRKAB2, TRIM63, TRIM37, DCX, MXD1, BRWD3, ZNF346, MBTD1, DYNLT1, IL1RAP, HBEGF, CHSY1, BAK1, ETV6, CYCS, HMCN1, MAP6, HAS3, NAPB, LYSMD1, MYCN, FEM1B, VCPKMT, ABCB6, MAFB, SS18L1, COL4A2, CEP68, COL4A3, ELN, BACH2, ANKRD52, PHC1, STX16, CLDN1, SH3PXD2A, RIT1, KDM5B, CLCN5, ABCE1, SCAMP5, PCDHAC1, FAM3C, CCNJ, SLC16A14, DCP2, ZKSCAN7, MATCAP2, DIO2, YPEL2, ELF2, ZDHHC5, NUDT11, MINAR1, PHLDB3, STAG2, PAG1, COL4A4, LRCH1, ICOS, CDC42, GNA13, PPP1R15B, PTEN, PER3, TPK1, CDK6, ARF5, COL22A1, CCSAP, CCND2, MLIP, VANGL1, NASP, WDFY1, SNIP1, ADAMTS6, ATAD2B, SLC5A8, IREB2, GPATCH2, PRPF40A, GRPEL2, AKT3, BCL11A, FRAT2, CCNT2, SLC30A3, CDC7, EML4, NUP160, PXYLP1, COL7A1, GNG12, NID1, DAAM2, PLAG1, KMT5C, ARSB, ZHX3, GSTA4, COL5A3, LPL, KCTD5, RAB30, KPNA1, ADAMTS18, NAV3, RAP1GDS1, KIF26B, PLXNA1, COL11A1, HAPLN3, PDIK1L, TNFRSF1A, PI15, AMOT, STX17, TSPAN14, DRP2, COL19A1, ZBTB34, LRP6, PTP4A1, FREM2, MED12L, DNMT3B, NKAPD1, YRDC, DGKD, CAV2, RFX7, HNF4G, ISG20L2, ADAMTS7, MMP2, CCSER2, COL21A1, SHPRH, SETDB1, NKRF, SGCB, SLC22A7, VASH1, ADAMTS17, ZNF282, CRISPLD1, HBP1, RHOBTB1, COL1A2, VPS37C, DDX3X, UBTF, MFAP3, COMMD2, KIF26A, COL4A5, AMER1, COL5A2, SNX24, XPO4, MAPRE1, COL4A6, TTC9, ASAP2, BMF, ERP44, NEXMIF, CHFR, OTULIN, LOXL2, ENTPD7, CDKL2, GNB4, PGAP1, NAV1, ADAMTS9, ANKRD13C, RLF, MORF4L2, PRRC2C, TLL1, LAMC2, SYPL2, FSTL1, EMSY, PMP22, KLHL8, YBX3, TBC1D7, TFEB, COL2A1, ZFP36L1, SCML2, COL5A1, RNF141
Column: bjc2012518x7.xls-Sheet1-Supplementary_Table_S3_list_of_predicted_target_genes_for_miR29c_present_in_both_PITA_and_Targetscan_predictions
Caption: Click here for additional data file

Genes (11): COL5A2, FBN1, SPARC, COL4A2, COL4A1, COL1A2, COL15A1, COL1A1, TFEC, COL3A1, TDG
Column: bjc2012518x7.xls-Sheet1-Unnamed_5
Caption: Click here for additional data file

Genes (25): COL11A1, COL4A2, COL1A2, ITGB1, COL4A4, COL5A2, COL22A1, ADAMTS18, ITGA6, MMP24, MMP2, ADAM19, COL4A3, ITGA11, ADAMTS17, COL5A3, COL7A1, ADAMTS6, COL4A1, ADAMTS9, COL4A5, COL6A3, ADAMTS10, COL1A1, ADAMTS7
Column: bjc2012518x6.xls-Sheet1-Supplementary_Table_S2_Description_of_selected_predicted_target_genes_relevant_to_migration_and_invasion
Caption: Click here for additional data file

Paper: PMC3590650
